Paper: PMC8919618
Gene lists read by software from the paper's tables and supplementary files (Rummagene). Names were converted to human gene symbols, whatever the organism studied; row order is not kept.

Column: JCB_202010065_TableS1.xlsx-All_data_FC_LRRK2_vs_EV-uniprot_genename
Caption: at least four total independent replicates from two experiments and are additionally shown in **Table S1**  is related to Fig. 1 and lists LRRK2 interacting partners  Click here for additional data file
Genes (859): AAMP AAR2 AASDHPPT ABCD3 ABCF2 ABLIM1 ABRACL ACAP2 ACAT2 ACIN1 ACLY ACOT7 ACP1 ACTN4 ACTR1A ADAR ADRM1 AFG3L2 AHCY AHSA1 AIFM1 AIMP1 ALDH18A1 ALDH3A2 ALG13 ALMS1 ALYREF AMOT ANKFY1 ANKRD28 ANP32B ANXA2 API5 AQR ARAP2 ARHGAP21 ARHGAP9 ATAD3A ATAD3B ATM ATP1A1 ATP2A2 ATP5F1C ATP5IF1 ATP5MF ATP5PB ATP5PD ATP5PO BAG2 BAG5 BANF1 BCAP31 BCAS2 BCLAF1 BMS1 BOLA2 BRCA2 BTF3 C1QBP CACNA1D CACYBP CAD CALU CAMSAP3 CANX CAPRIN1 CAPZA1 CAPZB CBR1 CBS CBX1 CBX3 CCAR1 CCAR2 CCDC88A CCDC88C CCNT2 CCT3 CCT4 CCT6A CCT7 CCT8 CD2BP2 CDC37 CDC42 CDC5L CDC73 CDK4 CDK5 CDKN2A CEMIP CEP70 CHCHD2 CHD4 CHERP CHORDC1 CHTOP CIRBP CKAP4 CKAP5 CLINT1 CLK2 CLNS1A CLTA CLTC CMBL CNBP CNOT9 CNP COMT COPA COPB1 COPB2 COPRS CORO1C COXFA4 CPSF2 CPSF3 CPSF6 CS CSE1L CSNK2A1 CSTB CTPS1 CYC1 DARS1 DAZAP1 DBN1 DCAF7 DDB1 DDOST DDX1 DDX17 DDX20 DDX3X DDX41 DDX5 DDX6 DHCR7 DHX15 DHX30 DHX36 DHX38 DHX40 DHX9 DICER1 DIS3 DLAT DNAJA1 DNAJA2 DNAJA3 DNAJB6 DNAJC13 DNAJC7 DNAJC8 DNAJC9 DOCK4 DOCK7 DPM1 DSC3 DSG2 DSP DUT DYNLRB1 E2F6 E2F7 EDC4 EEF1A1 EEF1B2 EEF1D EEF1E1 EEF1G EEF2 EFTUD2 EIF2AK3 EIF2S1 EIF2S2 EIF2S3 EIF3A EIF3D EIF3F EIF3G EIF3K EIF3L EIF3M EIF4A1 EIF4B EIF4G1 EIF5 EIF6 ELAVL1 ELOC EMD EMG1 ENO1 EPB41 EPB41L3 EPRS1 ERH ERLIN2 EWSR1 EXOSC1 EXOSC6 EXOSC9 FAF2 FAM120A FAR1 FARP1 FARP2 FASN FAU FAXC FBL FHL1 FIP1L1 FKBP4 FKBP5 FKBP8 FLNB FOXK1 FTSJ1 FTSJ3 FUBP1 FUS FXR1 FXR2 G3BP2 GADD45GIP1 GART GATAD2A GDI2 GID8 GIN1 GLO1 GNB1 GNL3 GOLGA2 GOLGA3 GOT2 GPATCH11 GPI GRPEL1 GRSF1 GRWD1 GSC2 GSPT1 GZMB H1-0 H1-10 H1-2 H1-3 H1-4 HACD3 HADHA HADHB HAT1 HDAC1 HDAC2 HDLBP HDX HELLS HERC1 HEXIM1 HIGD1A HMGA1 HMGB2 HMGN1 HMGN2 HNRNPA0 HNRNPAB HNRNPC HNRNPH2 HNRNPL HOMER1 HPRT1 HSD17B10 HSD17B12 HSP90AB1 HSPA4L HSPA6 HSPA9 HSPBP1 HSPD1 HSPH1 HTATSF1 HUWE1 IARS1 IGF2BP1 IGF2BP2 IGF2BP3 ILF2 ILF3 IMMT IMPDH2 IPO8 IRS4 IVNS1ABP JAK1 KARS1 KCTD17 KCTD2 KCTD5 KHDRBS1 KHSRP KIF11 KIF14 KPNA1 KPNA2 KPNA4 KPNB1 KRT1 LAMP2 LAMTOR5 LARP1 LARP4 LBR LDHB LIMA1 LMNB1 LMNB2 LRCH2 LRPPRC LRRC59 LSM11 LSM12 LSM14A LSM4 LSM8 LTBP1 LTV1 LUC7L2 LUC7L3 LYAR MACROH2A1 MAEA MAGED1 MAGED2 MAGEF1 MAP1B MAP4 MAPK6 MARCKSL1 MAT2A MAX MBD3 MCM2 MCM4 MCM5 MCM6 MCM7 MDH2 METAP1 MGA MIF MKLN1 MOB1A MOB2 MRE11 MRPL1 MRPL11 MRPL13 MRPL14 MRPL15 MRPL17 MRPL18 MRPL19 MRPL2 MRPL22 MRPL23 MRPL24 MRPL27 MRPL28 MRPL30 MRPL32 MRPL37 MRPL38 MRPL39 MRPL4 MRPL40 MRPL41 MRPL43 MRPL44 MRPL46 MRPL47 MRPL49 MRPL50 MRPL51 MRPL53 MRPL55 MRPL58 MRPL9 MRPS14 MRPS16 MRPS17 MRPS18A MRPS18B MRPS22 MRPS28 MRPS31 MRPS34 MRPS9 MSH6 MTA2 MTDH MTHFD1 MTHFD1L MTHFD2 MTMR14 MTREX MYBBP1A MYCBP MYH10 MYH9 MYO1B MYO6 NACA NAP1L1 NAP1L4 NASP NAT10 NCBP1 NDFIP1 NDUFA8 NDUFS8 NEDD8 NEFL NEFM NOC4L NOL6 NOLC1 NONO NOP14 NOP2 NOP56 NOP58 NPEPPS NPM1 NPM3 NT5C2 NUCLEOLIN NUDC NUDT21 NUP93 OBI1 OCIAD1 ODR4 OGT OTUD4 P4HB PA2G4 PABPC1 PABPC4 PABPN1 PAICS PARN PARP1 PCBP1 PCBP2 PCGF6 PCMT1 PCNA PDCD2L PDCD5 PDGFA PDHA1 PDHB PDIA4 PDIA6 PES1 PFDN2 PFKFB2 PFN1 PFN2 PGAM1 PGAM5 PHB1 PHB2 PHF5A PHF6 PJA2 PLRG1 PLS3 PNN POGLUT3 POLR2E POLR2H PPAN PPIG PPIL1 PPIL4 PPM1A PPM1B PPM1G PPP1CA PPP2R1A PPP2R2A PPP5C PPP6C PRC1 PRDX1 PRKAR1A PRKCSH PRKDC PRMT1 PRMT5 PROSER1 PROX1 PRPF19 PRPF31 PRPF4 PRPF6 PRPF8 PRPS1 PRPS2 PRPSAP1 PRPSAP2 PRRC2A PRRC2C PSAT1 PSIP1 PSMA1 PSMA4 PSMA5 PSMA6 PSMA7 PSMB1 PSMB2 PSMB4 PSMB5 PSMB6 PSMC1 PSMC2 PSMC3 PSMC4 PSMC5 PSMC6 PSMD1 PSMD10 PSMD11 PSMD12 PSMD13 PSMD14 PSMD3 PSMD4 PSMD6 PSMD7 PSPC1 PTBP1 PTCD3 PTGES3 PTS PUF60 PURA PYCR1 PYCR3 QKI QPCTL RAB10 RACK1 RAD50 RALY RAN RANBP1 RANBP10 RANBP9 RANGAP1 RARS1 RB1CC1 RBBP4 RBBP7 RBM10 RBM14 RBM17 RBM25 RBM3 RBM34 RBM5 RBM6 RBMX RCC1 RCC2 RCN2 REST RFC1 RFC2 RFC3 RIF1 RIOK1 RMND5A RNF113A RNPS1 ROCK1 RPA1 RPA2 RPA3 RPL10 RPL10A RPL11 RPL12 RPL13 RPL13A RPL14 RPL15 RPL17 RPL18 RPL18A RPL19 RPL21 RPL22 RPL23 RPL23A RPL26 RPL26L1 RPL27 RPL28 RPL29 RPL3 RPL30 RPL31 RPL32 RPL34 RPL35 RPL35A RPL36 RPL36A RPL37 RPL37A RPL38 RPL39 RPL4 RPL5 RPL6 RPL7 RPL8 RPL9 RPLP0 RPLP1 RPLP2 RPN1 RPS10 RPS11 RPS12 RPS13 RPS14 RPS15 RPS15A RPS16 RPS18 RPS19 RPS20 RPS21 RPS23 RPS24 RPS25 RPS26 RPS27L RPS28 RPS29 RPS3 RPS3A RPS4X RPS5 RPS6 RPS7 RPS8 RPS9 RPSA RRBP1 RRP12 RRP1B RSL1D1 RTCB RUVBL1 RUVBL2 SALL3 SAMHD1 SARNP SART1 SCD SCO1 SCO2 SCYL2 SDF4 SEC13 SEC16A SEC61B SERBP1 SET SF1 SF3A1 SF3A2 SF3A3 SF3B2 SF3B3 SF3B4 SF3B5 SF3B6 SFN SFPQ SGTA SKI SKP1 SLAIN2 SLC16A1 SLC25A1 SLC25A10 SLC25A11 SLC25A13 SLC25A22 SLC25A5 SLC25A6 SLC27A4 SLC3A2 SLC4A1AP SLIRP SLITRK5 SMARCA5 SMC1A SMC3 SMC4 SMCHD1 SMNDC1 SMU1 SNAP29 SND1 SNRPA SNRPA1 SNRPB SNRPC SNRPD1 SNRPD2 SNRPD3 SNRPE SNRPF SNRPG SNU13 SNW1 SPECC1L SPIN3 SPTAN1 SPTBN1 SQSTM1 SRP14 SRP9 SRPK1 SRPRB SRRM1 SRRM2 SRRT SRSF1 SRSF4 SRSF6 SRSF7 SRSF9 SSB SSBP1 SSR1 SSR3 SSR4 SSRP1 ST13 STAU1 STK11 STK38 STK38L STMN1 STRAP STUB1 SUCLG1 SUGT1 SUPT16H SUPT5H SYNCRIP TAB2 TAB3 TAF4 TAGLN2 TARDBP TBCA TCP1 TECR TFAM THOC3 THRAP3 TIMM13 TIMM50 TIMM8A TMA16 TMED10 TMOD3 TMPO TMSB10 TNRC6B TOMM20 TOP1 TOP2A TPR TPT1 TRA2B TRAFD1 TRAP1 TRIM21 TRIM25 TRIM28 TRIM32 TSR1 TTN TUBA1C TUBB TUBB2B TUBB4A TUBB6 TUBB8 TUFM TXLNA TXN U2AF2 U2SURP UBAP2L UBE2O UBE2V1 UHRF1 UPF1 UPF3B UQCRC2 UQCRH USP15 USP7 UTP18 VARS1 VBP1 VDAC2 WARS1 WDR26 WDR5 WDR77 WIZ XPO1 XRCC5 XRCC6 XRN2 YBX1 YME1L1 YPEL5 YTHDF2 YWHAG YWHAH YWHAQ ZBTB24 ZC3HAV1 ZDBF2 ZFR ZNF140 ZNF326 ZNF391 ZNF579 ZNF598 ZNHIT6 ZNRD2

Column: JCB_202010065_TableS1.xlsx-LRRK2_vs_EV_FC_3_used_for_fig1B-uniprot_genename
Genes (68): ABCD3 AFG3L2 ALDH3A2 ATAD3A BAG2 BAG5 CDC37 CDC42 CKAP4 COXFA4 CYC1 DNAJA1 DNAJA2 DNAJC7 DPM1 EMD FAR1 FKBP5 FKBP8 GNB1 HACL2 HERC2 HIGD1A HSP90AB1 HUWE1 LRRK2 MAGED1 MID2 MRTO4 NDUFA8 NDUFS8 PCBP2 PJA2 PPA1 PPP5C PSMA6 PSMB1 PSMB2 PSMB4 PSMB5 PSMB6 SCO1 SCO2 SLC16A1 SLC25A10 SLC25A11 SLC25A22 SLC25A3 SLC25A5 SLC25A6 SLC27A4 SPECC1L SQSTM1 SSR4 STUB1 SUGT1 TECR TIMM50 TMED10 TRIM21 TUBB8 UQCRH YME1L1 YWHAB YWHAG YWHAH YWHAQ YWHAZ
